Source: Rummagene, which extracts columns of genes from supplementary tables. Genes are given as human symbols even where the study used another organism, and not in the table's order.

Genes (49): ABO, ADAMTS18, ADH1B, APOE, APOH, ARHGEF28, CDCA2, CDH20, CEBPG, CELA2B, CKM, COBLL1, DLG4, DNM3, FUT2, GCKR, GID4, GPAM, GSTM1, GUSB, HFE, IRS1, JAZF1, MAFB, MAST3, MBOAT7, MOGAT2, MTARC1, MTTP, MYRF, NAT2, PCK2, PEPD, PNPLA2, PNPLA3, PPARG, PRMT8, RARB, RFLNA, SLC17A3, SLC30A10, SLC39A8, TECTB, TFCP2, TM6SF2, TMPRSS6, TOR1B, TRIB1, TSC22D2
Column: 41591_2024_Article_3284.nxml-Table_1-locus; 41591_2024_3284_MOESM3_ESM.xlsx-S5-Unnamed_4

Genes (57): ABO, ADAMTS18, ADH1B, APOE, APOH, ARHGEF28, BANK1, CDCA2, CDH20, CEBPG, CELA2B, CKM, COBLL1, CRCP, DLG4, DNAH10, DNM3, DRG2, FADS1, FUT2, GCKR, GID4, GPAM, GSTM1, GUSB, HFE, IRS1, JAZF1, MAFB, MAST3, MBOAT7, MOGAT2, MTARC1, MTTP, MYRF, NAT2, PCK2, PEPD, PNPLA2, PNPLA3, PPARG, PRKCA, PRMT8, RARB, RFLNA, RNF152, SLC17A3, SLC30A10, SLC39A8, SUGP1, TECTB, TFCP2, TM6SF2, TMPRSS6, TOR1B, TRIB1, TSC22D2
Column: 41591_2024_3284_MOESM3_ESM.xlsx-S4-Unnamed_4

Genes (35): ADH1B, APOE, APOH, ARHGEF28, CDCA2, CEBPG, CKM, COBLL1, DLG4, DNM3, GCKR, GID4, GPAM, GSTM1, GUSB, HFE, IRS1, JAZF1, MAFB, MAST3, MBOAT7, MOGAT2, MTARC1, MTTP, PNPLA2, PNPLA3, PPARG, PRMT8, RARB, RFLNA, TECTB, TM6SF2, TOR1B, TRIB1, TSC22D2
Column: 41591_2024_3284_MOESM3_ESM.xlsx-S6A-Unnamed_6; 41591_2024_3284_MOESM3_ESM.xlsx-S7A-Unnamed_1; 41591_2024_3284_MOESM3_ESM.xlsx-S8A-Unnamed_6

Genes (17): ABO, ADAMTS18, CDH20, CELA2B, FUT2, GPAM, MYRF, NAT2, PCK2, PEPD, PNPLA3, SLC17A3, SLC30A10, SLC39A8, TFCP2, TM6SF2, TMPRSS6
Column: 41591_2024_3284_MOESM3_ESM.xlsx-S6B-Unnamed_6; 41591_2024_3284_MOESM3_ESM.xlsx-S7B-Unnamed_1; 41591_2024_3284_MOESM3_ESM.xlsx-S8B-Unnamed_6

Genes (72): ACADVL, ACSL5, ADH1B, ADH1C, ADRA1A, AGBL5, APOE, APOH, ARHGEF28, C4orf17, CCDC92, CDCA2, CEBPA, CEBPG, CKM, CLCC1, COBLL1, DLG4, DNM3, EIF4E, GCKR, GID4, GPAM, GPSM2, GRB14, GSTM1, GUSB, H4C8, HELZ, HFE, IRS1, JAZF1, KLC3, MAFB, MAST3, MAU2, MBOAT7, MOGAT2, MPV17L2, MTARC1, MTTP, MYO15A, OST4, PARP11, PDE4C, PEPD, PIGC, PITPNC1, PNPLA2, PNPLA3, PPARG, PREB, PRKCA, PRMT8, PTPRH, RARB, RFLNA, SCN3A, SKAP2, SLC2A4, SLC38A11, SUGP1, TECTB, TM6SF2, TMC4, TOR1A, TOR1B, TRIB1, TSC22D2, ZDHHC6, ZNF507, ZNF664
Column: 41591_2024_3284_MOESM3_ESM.xlsx-S7A-Unnamed_7

Genes (36): ABO, ADAMTS18, CDH20, CEBPA, CELA2B, CSRNP2, DDX17, FADS1, FADS2, FUT2, GPAM, H4C3, HFE, HLX, IARS2, KDELR3, MTARC1, MYRF, NAT2, NR4A1, PCK2, PEPD, PNPLA3, PRAG1, PRR12, RAB3GAP2, RNF152, SLC17A2, SLC17A3, SLC30A10, SLC39A8, STXBP6, SUGP1, TFCP2, TM6SF2, TMPRSS6
Column: 41591_2024_3284_MOESM3_ESM.xlsx-S7B-Unnamed_7

Genes (682): ABCA1, ABCG1, ABHD1, ACADVL, ACAP1, ACOT13, ACSL5, ACTR5, ADH1A, ADH1B, ADH4, ADH5, ADH6, ADH7, ADRA1A, AGBL5, AGFG1, AIDA, ALAS2, ALDH1A1, ALKBH5, ALOX15B, ALOXE3, AMIGO1, ANKRA2, ANKRD45, ANKRD55, ANKUB1, ANO8, APOC1, APOC2, APOC4, APOE, APOH, ARHGAP8, ARHGEF28, ARMH2, ARRDC2, ASGR1, ASL, ASPRV1, ATG7, ATP10A, ATP13A1, ATP1B2, ATP6V0A2, ATPAF2, ATRAID, AXIN2, BABAM1, BANK1, BCAM, BCL6B, BIRC2, BLOC1S3, BNIP3L, BORCS8, BORCS8-MEF2B, BROX, BST2, BTF3, BTN2A1, BTN3A1, BTN3A2, C14orf132, C19orf84, C1QBP, C1orf105, C1orf115, C4orf17, C4orf54, C6orf62, C9orf50, C9orf78, CACNG1, CACNG4, CACNG5, CACNG7, CACNG8, CAD, CARMIL1, CBX7, CCDC106, CCDC121, CCDC124, CCDC92, CCND1, CCND2, CCT6A, CD14, CD151, CDC42EP5, CDCA2, CDK6, CEBPA, CEBPG, CELSR2, CEND1, CENPL, CEP112, CEP89, CERS1, CGREF1, CHID1, CILP2, CKM, CLASRP, CLDN7, CLDND2, CLPTM1, CNOT3, COBLL1, COL4A3, COL4A4, COLGALT1, COMMD2, COMP, COPS3, CPA3, CRACR2A, CRACR2B, CRCP, CREB5, CTDNEP1, CTNNAL1, CYB5D1, DAPP1, DARS2, DCDC2, DDIT4L, DDX24, DDX5, DDX55, DERL2, DGAT2, DHX33, DISP1, DLG4, DMKN, DNAAF3, DNAH10, DNAH2, DNAJB14, DNAJC5, DNAJC5G, DNM3, DOCK10, DOLPP1, DPY19L3, DRAM1, DRC3, DRG2, DVL2, EBF2, EIF1, EIF1B, EIF2A, EIF2B1, EIF2B4, EIF4A1, EIF5A, ELL, ELP5, EMILIN1, EMSY, ENC1, EPRS1, EPS8L1, ERCC1, ERCC2, ERV3-1, ETFB, EVX1, EXOC3L2, FAAP24, FAM124B, FAM169A, FAM177B, FAM184A, FAM187B, FAM89B, FASLG, FBLN7, FBXO32, FCHO1, FECH, FFAR2, FHIT, FIZ1, FKBP8, FLCN, FNBP1, FNDC4, FOSB, FOSL2, FOXD1, FPR1, FPR3, FUBP3, FXR2, GABARAP, GALNT3, GAPDHS, GARRE1, GARS1, GATAD2A, GATD1, GCA, GCKR, GCNT4, GDF1, GDF15, GFM2, GFUS, GID4, GLIPR1, GLRX5, GMIP, GMNN, GNA13, GPAM, GPBP1, GPI, GPN1, GPR107, GPR146, GPR52, GPR61, GPS2, GPX5, GPX6, GRB14, GSTM1, GSTM2, GSTM3, GSTM4, GSTM5, GTF2H3, GTF3C2, GUSB, H1-1, H1-2, H1-3, H1-4, H1-5, H1-6, H2AC1, H2AC11, H2AC12, H2AC13, H2AC14, H2AC15, H2AC16, H2AC17, H2AC4, H2AC6, H2AC7, H2AC8, H2AZ1, H2BC1, H2BC10, H2BC11, H2BC12, H2BC13, H2BC14, H2BC15, H2BC17, H2BC3, H2BC4, H2BC5, H2BC6, H2BC7, H2BC8, H2BC9, H3C1, H3C10, H3C11, H3C12, H3C2, H3C3, H3C4, H3C6, H3C7, H3C8, H4C1, H4C11, H4C12, H4C13, H4C2, H4C3, H4C4, H4C5, H4C6, H4C7, H4C8, H4C9, HAMP, HAPLN4, HES7, HEXB, HFE, HHIPL2, HIBADH, HMGA1, HMGN4, HOXA1, HOXA10, HOXA11, HOXA13, HOXA2, HOXA3, HOXA4, HOXA5, HOXA6, HOXA7, HOXA9, IFI30, IFIH1, IFT172, IGLON5, IL12RB1, IQCN, IRS1, JAZF1, JUND, KCNH7, KCNN1, KCTD11, KCTD15, KCTD7, KDM6B, KHK, KIAA0319, KLC3, KLF11, KLHL20, KLRC4-KLRK1, KMT5A, KMT5C, KRTCAP3, LAMTOR3, LENG1, LENG8, LENG9, LILRA6, LILRB2, LILRB3, LILRB4, LILRB5, LIM2, LLGL1, LMTK3, LPAR2, LRP3, LRRC25, LSM14A, LSM4, MAFB, MAG, MAP1S, MAP3K1, MAP6, MAPRE3, MARK4, MAST3, MAU2, MBOAT7, MED9, MEF2B, METTL13, MFF, MIA3, MIGA2, MIS12, MKRN2, MKRN2OS, MOGAT2, MPHOSPH9, MPPED1, MPV17, MPV17L2, MS4A2, MTARC1, MTARC2, MTRFR, MTTP, MVB12A, MYADM, MYC, MYLIP, MYO15A, MYOC, NCAN, NCOR2, NDUFA13, NDUFA3, NDUFB9, NECTIN2, NEURL4, NFE2L3, NIBAN3, NKAPL, NKG7, NKPD1, NPVF, NR2C2AP, NRBP1, NSA2, NSMCE2, NUP50, NUP88, NYAP2, OGFOD2, OPA3, OR2B2, OR2B6, OSBP2, OSCAR, OST4, PARVB, PBX4, PDCD5, PDE4C, PEMT, PEPD, PFN2, PGPEP1, PHF19, PHF23, PIDD1, PIGC, PIK3R2, PITPNC1, PITPNM2, PITPNM3, PLAUR, PLB1, PLK2, PLXNA1, PNPLA2, PNPLA3, PNPLA5, POLR1G, POLR2L, PPARG, PPM1G, PPP1R12C, PPP1R13L, PPP2R1A, PPP2R5B, PPP6R1, PRDX6, PREB, PRG4, PRKCA, PRMT8, PROK2, PRPF31, PRR5, PRR5-ARHGAP8, PRRC2C, PRSS16, PTGES, PTPRH, PVR, QPCT, RAB3A, RAB3GAP2, RABGAP1L, RABGEF1, RAI1, RAP1GAP, RAP1GDS1, RARB, RASD1, RC3H1, RDH13, RFLNA, RFXANK, RGS9, RHBDD1, RIOK3, RIPOR2, RNASEK, RPAIN, RPIA, RPL28, RPLP2, RPS9, RTL6, RUNDC3A, SAMM50, SAT2, SBDS, SBSN, SCAND3, SCGB2B2, SCGN, SCN2A, SCN3A, SCN9A, SCUBE1, SEC61A2, SELE, SELENBP1, SELP, SERP1, SERPINC1, SETD9, SH3GLB2, SHBG, SHISAL1, SIAH2, SIN3B, SLC16A11, SLC16A13, SLC17A1, SLC17A2, SLC17A3, SLC17A4, SLC25A19, SLC25A22, SLC2A4, SLC30A10, SLC30A3, SLC38A11, SLC38A9, SLC4A1AP, SLC5A6, SLC7A9, SLC9C2, SNX17, SPATA31H1, SPEM1, SPEM2, SQLE, SREBF1, SSBP4, STARD10, SUCO, SUGP1, SUGP2, SUPT7L, SYT5, TAF1A, TAMM41, TATDN1, TAX1BP1, TCTN2, TDP2, TECTB, TEKT1, TFDP1, TFPT, TGM3, THAP11, TIGIT, TIMP4, TM6SF2, TMC4, TMED2, TMEM102, TMEM107, TMEM147, TMEM161A, TMEM214, TMEM238, TMEM248, TMEM95, TMOD1, TNFSF13, TNFSF13B, TNFSF4, TNK1, TOM1L2, TOMM20, TOMM40, TOP2B, TOR1A, TOR1B, TPI1, TPST1, TRAPPC6A, TRIB1, TRIM38, TRIM54, TRMT10A, TSC22D2, TSEN2, TSEN34, TSHZ2, TSHZ3, TSPAN4, TSPAN5, TSPAN9, TSSK6, TTLL12, TTYH1, TYW1, UBC, USF2, USP20, UTP15, UVRAG, VAMP4, VASP, VKORC1L1, VSIG10L, VSTM1, VTI1A, VTI1B, VWA2, WASHC5, WRAP53, WWTR1, XRRA1, YBX2, YJEFN3, ZBTB37, ZDHHC6, ZKSCAN4, ZKSCAN8, ZNF101, ZNF107, ZNF117, ZNF138, ZNF14, ZNF160, ZNF165, ZNF181, ZNF184, ZNF225, ZNF273, ZNF28, ZNF302, ZNF322, ZNF347, ZNF350, ZNF391, ZNF415, ZNF429, ZNF430, ZNF468, ZNF471, ZNF480, ZNF486, ZNF493, ZNF506, ZNF512, ZNF513, ZNF524, ZNF572, ZNF577, ZNF579, ZNF580, ZNF581, ZNF599, ZNF613, ZNF615, ZNF616, ZNF626, ZNF628, ZNF649, ZNF664, ZNF665, ZNF682, ZNF708, ZNF714, ZNF738, ZNF765, ZNF784, ZNF792, ZNF813, ZNF816, ZNF816-ZNF321P, ZNF836, ZNF865, ZNF90, ZNF92, ZNF93, ZSCAN12, ZSCAN16
Column: 41591_2024_3284_MOESM3_ESM.xlsx-S9A-Unnamed_1

Genes (439): ABCA1, ABCG1, ABHD4, ABO, ACACA, ACKR1, ACOT13, ACSL5, ADAMTS18, ADAMTSL2, ADCY4, ADRA2A, AGMAT, AHNAK, AIDA, AJUBA, ALAS2, ALDH1A1, ALDOC, AP1G2, AQP2, AQP5, ARHGAP8, ARMC6, ASAH1, ASNSD1, ASPRV1, ATF1, ATP10A, ATP11B, ATP13A1, B3GAT3, BANK1, BAX, BBIP1, BCAT2, BCL2L2, BCL2L2-PABPN1, BEST1, BIN2, BIRC2, BORCS8, BORCS8-MEF2B, BPI, BPNT1, BROX, BTN2A1, BTN3A1, BTN3A2, C14orf93, C19orf73, C1QTNF6, C1orf115, C6orf62, CA11, CACFD1, CACNA1I, CACNG2, CARD8, CARMIL1, CARMIL3, CASP7, CASP9, CBLN3, CD164, CDH20, CEBPA, CEBPG, CELA1, CELA2A, CELA2B, CEP89, CERS1, CERS5, CGB2, CHD8, CHMP4A, CHPT1, CHST8, CIDEB, CILP2, CIMIP4, CLDN23, CLEC3A, COMP, COX14, CPNE6, CPSF7, CSKMT, CSRNP2, CTNNAL1, CTRC, CTSG, CYP27A1, DAD1, DAGLA, DAZAP2, DBN1, DBP, DCAF11, DDB1, DDI2, DDX17, DDX31, DHCR24, DHRS1, DHRS2, DHRS4, DHRS4L2, DIP2B, DISP1, DNAJC1, DNAJC16, EEF1G, EFHD2, EFS, EIF1, EIF1B, EIF3D, EMC9, EML3, EPB41L5, EPRS1, ERI1, FAAP24, FADS1, FADS2, FADS3, FAM163B, FAM177B, FAM186A, FAM89B, FAXDC2, FBLIM1, FBXO42, FCGRT, FDFT1, FECH, FEN1, FGF21, FITM1, FOXRED2, FTH1, FTL, FUT1, FUT2, GABARAPL2, GALNT6, GATAD2A, GBGT1, GDF1, GFUS, GLRX5, GMIP, GMPR2, GPAM, GPI, GPR146, GPX5, GPX6, GTF3C4, GYS1, GZMB, H1-2, H1-4, H1-6, H2AC1, H2AC4, H2AC6, H2BC1, H2BC3, H2BC4, H2BC5, H2BC7, H3C2, H3C3, H4C2, H4C3, H4C5, H4C8, HABP2, HAPLN4, HBQ1, HFE, HHIPL2, HIGD1C, HMBS, HMGCS1, HMGN4, HNRNPC, HNRNPUL2, HOMEZ, HSD17B14, HTRA1, IFT27, IL2RB, INCENP, INSIG1, IPO4, IRF9, IZUMO1, JPH4, KCNN1, KCTD15, KCTD17, KDELR3, KHNYN, KIAA0319, KLF1, LBHD1, LETMD1, LHB, LIG3, LIMA1, LPAR2, LPL, LRP3, LRRC10B, LSM14A, LTB4R, LTB4R2, LYPLAL1, MAMSTR, MAU2, MDP1, MED22, MEF2B, MFHAS1, MIA3, MMP9, MON1B, MPPED1, MPST, MSRA, MT2A, MTA2, MTARC1, MYH7, MYH9, MYMK, MYRF, NAPA, NAT1, NAT2, NBPF1, NCAN, NDUFA13, NEDD8, NEDD8-MDP1, NFATC4, NFIL3, NGDN, NINJ2, NOP9, NR2C2AP, NRAP, NRL, NTN5, NUDT7, NUP50, NYNRIN, OBP2B, OSBP2, PABPN1, PANX2, PARVB, PBX4, PCK2, PDCD4, PDCD5, PDGFRL, PDK2, PDZK1IP1, PEPD, PGA5, PHF19, PIGN, PITPNC1, PLA2G4C, PLEKHM2, PLEKHS1, PNPLA3, PNPLA5, POU6F1, PPP1R3B, PPP1R3E, PPP2R5B, PPP3CA, PRAG1, PRKCB, PRR5, PRR5-ARHGAP8, PSME1, PSME2, QPCT, RAB2B, RAB3GAP2, RAB3IL1, RABGGTA, RAP1GAP, RASIP1, RBM20, REC8, REXO4, RFXANK, RHPN2, RIOK3, RIPK3, RNF152, RNF31, RPGRIP1, RPIA, RPL18, RPS11, RRAS, RRP15, RTL6, RUNDC3A, RUVBL2, SACK1E, SAMM50, SCAF1, SCAND3, SCD, SCGB1A1, SCGB1D1, SCGB1D4, SCGB2A1, SCGN, SCN8A, SCUBE1, SDR39U1, SELENBP1, SHISAL1, SHOC2, SIAH2, SLC11A2, SLC17A1, SLC17A2, SLC17A3, SLC17A4, SLC22A17, SLC22A4, SLC25A34, SLC2A6, SLC30A10, SLC35A5, SLC39A8, SLC4A8, SLC7A10, SLC7A9, SLC8A2, SMAGP, SMC3, SMNDC1, SMOX, SPACA4, SPHK2, SQLE, SREBF1, SREBF2, SSTR3, STXBP6, SUGP1, SUGP2, SULT2B1, SURF1, SURF6, SYCE1L, SZRD1, TAF1A, TDP2, TECTB, TENT5C, TFCP2, TFDP1, TGFB2, TGM1, TGM2, THAP11, THTPA, TINF2, TM6SF2, TM9SF1, TMEM132A, TMEM161A, TMEM170A, TMEM258, TMEM82, TMOD1, TMPRSS12, TMPRSS6, TMT1A, TNFRSF11A, TNKS, TOX4, TPGS2, TPST1, TRIM38, TSSK4, TSSK6, TST, TTLL12, TUT1, UBE2D3, UBXN1, UQCC3, VAT1L, VTI1A, VTI1B, VWCE, WDR88, WWOX, XKR6, XPO7, YJEFN3, YOD1, ZBTB17, ZDHHC6, ZFHX2, ZNF101, ZNF114, ZNF14, ZNF165, ZNF322, ZNF391, ZNF429, ZNF430, ZNF486, ZNF493, ZNF506, ZNF626, ZNF682, ZNF708, ZNF714, ZNF738, ZNF90, ZNF93, ZSCAN12
Column: 41591_2024_3284_MOESM3_ESM.xlsx-S9B-Unnamed_1

Genes (24): ABO, ADAMTS18, APOH, ARHGEF28, CDCA2, CDH20, CEBPG, CELA2B, CKM, DLG4, DNM3, GSTM1, GUSB, MAFB, MOGAT2, MYRF, NAT2, PEPD, PRMT8, RARB, RFLNA, TECTB, TFCP2, TSC22D2
Column: 41591_2024_3284_MOESM3_ESM.xlsx-S11-Unnamed_2; 41591_2024_3284_MOESM3_ESM.xlsx-S14-Unnamed_2

Genes (31): ABO, ADH1B, APOE, CEBPG, COBLL1, FUT2, GCKR, GID4, GPAM, GUSB, HFE, IRS1, JAZF1, MAST3, MBOAT7, MTARC1, MTTP, PCK2, PNPLA2, PNPLA3, PPARG, SLC17A3, SLC30A10, SLC39A8, TECTB, TFCP2, TM6SF2, TMPRSS6, TOR1B, TRIB1, TSC22D2
Column: 41591_2024_3284_MOESM3_ESM.xlsx-S15-Unnamed_1; 41591_2024_3284_MOESM3_ESM.xlsx-S17-Unnamed_2

Paper: PMC11645285
